Source: Rummagene, which extracts columns of genes from supplementary tables. Genes are given as human symbols even where the study used another organism, and not in the table's order.

Genes (8): ADAMTS12, TMPRSS6, IQCE, ATP10B, PDXK, DNAH10, OAS3, GABRG2
Column: KGMI_13_1820847.nxml--Unnamed_4
Caption: the regions of candidate genes and that each have specific molecular and developmental functions (**Table 1**)  Numbers of mutualism, antagonism, aggression, and altruism mnQTLs that affect the emergent properties of ecological networks. The names of genes to which QTLs are annotated are given belowB(u)1PDXK0ATP10BOAS3DNAH10-IQCE4ADAMTS12GABRG2TMPRSS6

Paper: PMC8381822
